Paper: PMC13757067
Source: Rummagene, which extracts columns of genes from supplementary tables. Genes are given as human symbols even where the study used another organism, and not in the table's order.

Column: 12893_2026_4148_MOESM1_ESM.docx-0-Gene_mutation
Genes (6): ATM BRCA1 BRCA2 CHEK2 PALB2 TP53
